Paper: PMC12349237
Gene lists read by software from the paper's tables and supplementary files (Rummagene). Names were converted to human gene symbols, whatever the organism studied; row order is not kept.

Column: polymers-17-02151.nxml-Table_1-Gene
Genes (5): GAPDH, IL10, IL6, MMP9, VEGFA
